Paper: PMC13575156 (part 10 of 18)
Source: Rummagene, which extracts columns of genes from supplementary tables. Genes are given as human symbols even where the study used another organism, and not in the table's order.

Column: 42003_2026_10802_MOESM6_ESM.xlsx-Sheet1-Consistently_significantly_upregulated_in_the_VZ_ISVZ_OSVZ_IZ_MZ_compared_with_that_in_the_CP_among_E28_E37_and_E42_in_tree_shrew
Genes (1900): HLA-DMA, COLGALT1, RMI1, GLUL, SOX8, RACGAP1, SMCO3, PLAAT3, TUBGCP5, WSCD1, ODF2, GASK1A, TLE1, MYH14, ZNG1A, ITM2C, VAMP3, CASTOR1, DBI, LTBR, ARHGAP19, FAM167A, EP400, ATF1, KMT5C, DDX39A, TSPO, TMEM214, SAMSN1, DTL, SF3A1, PRDX4, PTOV1, KIF6, ARHGEF26, CHTF18, AASS, CKAP2L, METTL25, TTF2, POPDC2, IRF2BP2, STK17A, WWTR1, TNS1, ENO3, SLC30A10, E2F7, PRDM16, NACC1, CGAS, INHBB, RPA1, TCF25, NXN, THAP7, SULF1, PAG1, F2R, FGFR1OP2, YAP1, BMP1, BRCA2, XKR5, DRC1, CCNK, ZNF219, IGDCC4, USP28, MMP2, SYDE1, SNX5, B4GALT1, CALD1, DENND4C, MACROH2A1, ESPNL, OSMR, MTM1, RSPH1, RFTN2, ATP1B2, TTC29, TOR1AIP2, CEP89, AKT1, HK2, TMPRSS5, PACRG, STAT5B, METTL27, BBX, ALDH4A1, CLCC1, DSN1, IFT56, MFAP2, SLCO1C1, SKP2, CBR4, LPAR4, SMO, SIX3, TMX1, TLN1, PLEKHB1, HLA-DQB1, POU3F3, ODAD4, CHST14, KIF1C, ATAD2, PEF1, FANCM, DUSP14, ZNF395, EYA4, ZSCAN29, TRIP4, NAA50, SWAP70, MEPCE, DHDDS, SAPCD2, KHNYN, YJU2, PC, NDC80, IPO11, CCNE2, RPRD1B, CTC1, TRMT2A, LCP2, TMEM184B, TTC36, CATSPERD, INTS14, IDH2, FAM76A, ATL3, TOMM40, UNK, MAGEL2, ITPR2, SREBF1, WDR76, UPF1, DCT, SRXN1, USP1, MANSC1, CDK1, ODF2L, NXT2, WASHC5, NPHP1, GLI2, MYBL1, FZD2, EGFR, DMRT3, ZGRF1, NEK9, ZIC4, NOX4, BLM, SLC25A18, TEP1, CCDC146, IL6R, CBX2, TRAF3, ZNF24, CD44, EEF1A1, THUMPD2, ZBTB7A, AAAS, ITGA6, TMPPE, ANKRD9, TJP2, TANC1, LZTS2, SLC1A3, CENPS, PTBP1, RAD54B, BRCA1, MBD4, ASB1, IGF2BP1, CORO2B, FRMD5, HEATR5A, DIAPH3, RAD54L, C1QB, CD48, CLDN19, EXOSC9, IFTAP, WIPF1, RBBP8, ZNF572, MPPE1, ABHD4, MYBL2, TEX9, ENTPD3, HDGFL2, F2RL1, PLEKHG1, WTIP, SOX1, CD82, PPA2, HEY2, RP2, BTBD17, KLF15, PDCD6IP, TROAP, SFR1, DYNLRB2, FYCO1, PBX3, SMAD5, DLG5, KMT2C, H6PD, HDHD5, ITPRIP, CYYR1, CLEC6A, PHLPP1, ARFIP1, MED12, NHLH1, XRRA1, PHF8, NR2E1, TAMALIN, SLITRK2, FANCE, COL5A1, LRR1, ELOVL2, ASCL1, ITGB1, ADGRB2, RIF1, SETD5, PPM1M, CHTOP, DAP, LTBP3, COLEC12, SNX18, HES4, TFEB, NELFB, TNC, TRIM56, TFAP2C, VCAM1, EPB41L4A, SEPTIN2, SLC30A1, DAZAP2, PLEKHG3, TRAM1, LRRC10B, RCOR2, PDGFD, GZMA, CPNE1, ALDH9A1, ANXA5, SAP30L, VAX1, CNOT3, PARD6B, TNIP2, PHF19, HCFC1, ELP4, INAVA, KCTD9, GBE1, CTHRC1, OFD1, FAXDC2, PKN2, MBOAT1, ZHX2, NUDT12, GK, ARSG, LGR4, TEAD1, CCND1, PRIM2, ANGPT1, DBF4, CABLES2, ADGRG1, CCN1, NANP, RHNO1, MIPOL1, SPC25, PIH1D1, SP8, PLPP3, CYP2R1, HADHA, ZNF37A, PARP9, AKT1S1, PCK2, IGSF11, PCIF1, TACC1, KIF20B, SNX1, ENPP2, NRK, LAMA1, ZNF568, GOLIM4, HAUS5, ZFP36L1, CTSH, ADGRD1, GAS2L3, HADHB, SPARC, POLE, KIAA1958, NOTCH3, SNRNP25, PRDM13, UGDH, ZNF143, GLI1, RCN2, PNRC2, HSPB1, PDK4, AKNA, NCKAP1L, CCDC50, MYO5B, CCDC18, TTC8, HMBOX1, ABTB2, LCAT, LDLRAP1, TIMP1, SHKBP1, TMEM216, ZSCAN30, NT5DC2, ECT2, SLC33A1, PLEKHH1, GRN, MCM6, TMEM94, KPNB1, SEMA3B, DLL4, NUMA1, KHSRP, ERCC8, LIMS1, FGFR2, SLC2A1, MBNL2, DNALI1, IL11RA, PIM1, CENPF, PRRT2, SLK, LAPTM4B, BTG1, PTX3, TMX3, JAM2, SLC15A2, MCM7, CENPI, SMOC1, HES5, R3HCC1L, PLCD4, PARD3, RGS10, RAB8B, MANEA, IRAK4, SFSWAP, CPSF7, INTS7, EXT1, HSD17B10, WDR62, CYP39A1, P2RY10, PEX12, TMTC1, ANP32B, MDFIC, DHX32, CFAP210, CRYBG3, GYS1, KCNE4, PTPN13, HMOX1, MIMS2, TMED1, PMM2, PIH1D2, CENPM, MYO10, GPX7, COL9A1, TMEM51, S100A6, TRIM35, JSRP1, TBC1D8B, FKBP5, ELAC1, FREM2, RBPMS, NEMP1, CENPE, ITGB5, CENPW, MAN2C1, ESRP2, CASQ1, PLSCR1, ADGB, TOMM34, NEK2, GSTM2, EMID1, CASC3, OGN, CFAP45, AMOT, SLC8B1, MERTK, SH3RF1, XPNPEP3, LNX2, LIFR, CDKN3, TPM4, GOLPH3, EFNB1, SLIT2, ZIC1, PRIM1, MOGS, VEGFC, MGMT, CRKL, FERMT2, AAMDC, DMRTA2, FBXL7, RIPK2, HUNK, SCAMP4, POLQ, SFI1, NEK6, NEMF, ID1, STK3, DPH6, NUP214, SPATA13, TAB2, SMPD2, SEPHS1, NFE2L2, LIPG, MLEC, LMNB1, CHRDL1, ABCA1, PPP1R35, ZDHHC1, ATPSCKMT, GPRC5B, STAB1, ASS1, TSPAN33, CEP72, CBR3, WDR19, SAP30, RFX4, CCND2, DNAAF5, QSOX1, TCEAL9, GXYLT2, LRIG3, CDKN2C, NSUN7, EVA1C, TOR3A, HYKK, OAF, PTER, PARL, NCAPG2, ABRAXAS2, MXRA8, CDC42EP4, GATM, TEAD3, EPB41L5, EFS, PHYH, SCD, AK2, UBE3B, NOTCH2, TBCCD1, DNAH6, CHEK1, CASKIN2, BLNK, ECI2, ST6GALNAC3, TMEM232, SLC12A2, BCL2L12, CA13, LHX2, INPP5D, CBR1, BEND7, GNA15, GINM1, SSBP1, NINL, EML3, SVIP, NUP88, E2F8, PMCH, EPOP, PPP1R12A, GLB1, UQCC3, INPPL1, XAF1, TJAP1, MYO6, MBNL1, PTAR1, MAML2, MMS22L, RHOJ, THUMPD3, SAMD11, CELSR1, PRKD3, ABCD2, SOX21, JAM3, NAALAD2, PROSER3, TMEM43, MYO9B, KIF19, OLFML3, FANCC, BUB1, VCL, STAG1, TRIL, CNTRL, TAF4, RASSF4, COL2A1, ARHGAP17, FGGY, CSAD, PLEKHA7, KDM3B, GAS6, CRB1, CAPS2, DAAM2, CROCC2, CHD1, MTBP, HBQ1, EAF2, PKD2, PBK, BMP2K, SPOCD1, EDNRB, MMRN1, TUBGCP3, FIGN, ZIC5, SLC2A12, PARVA, SEPTIN9, LIX1, DAG1, ALDH1L1, MYBBP1A, CYB5A, ITPKB, LAMC1, MSN, PFAS, BUB1B, SIX5, CAT, RGS3, LAPTM4A, STK38L, TMEM132B, CCDC167, SEMA5A, SLC2A10, HNRNPF, H2AZ2, RUNX1, PLEKHO2, EMP1, TRABD, PSRC1, PTTG1IP, ETFDH, PDPN, CAPN2, HEXB, C1S, NUP37, RTKN2, ZNF687, RILPL1, SGO2, SAMD4A, C1QTNF12, NCF4, KIAA1614, ARHGAP11A, RBM15, FZD3, KIF18A, SP2, ATOSA, QKI, PDGFRL, POLA2, SLC13A5, FOXN4, STAT5A, PKN3, TCF7L2, LAMP1, SLC52A2, HSDL2, SSPN, RALY, PDIA5, GSTZ1, HEY1, EBF4, HSPG2, MAP3K1, EEF2KMT, PMP22, TSPAN31, CHD7, CEBPD, AIF1L, PCBD1, RILPL2, BBS2, NDP, SZRD1, SIVA1, COL27A1, PRSS16, MAGI1, TMEM39A, SLC44A1, ATP1A2, ZNRF3, STAT6, CPT1A, TRIM5, GSTM1, SHCBP1, UHRF1, CEP78, CD74, SAMD4B, ALKBH5, SLC39A1, KIF15, PTPN14, TEKT1, ID4, ACSF2, NYNRIN, GSTM3, FCGR3A, GPR37L1, MEIS1, LDLR, POFUT1, APH1B, ADAMTS17, AURKA, LAMA5, ERVFRD-1, MIS18BP1, IFITM2, PLSCR4, DPP9, BTG2, CTNNAL1, SLC39A12, MED12L, ME2, GLUD1, TMX2, NINJ1, PLEKHD1, DNMT3A, C1GALT1C1, ODAD3, SRPX2, PHF2, TENT5C, ASF1B, NEUROD4, RCC2, MZF1, MSS51, TOP2A, ZNF521, TOM1L1, DHCR24, HPS1, SWI5, WDHD1, COX7A1, ARVCF, RECQL4, BTG3, NECAP2, DUSP10, APLF, TNFRSF1A, VSTM4, CDCA7L, TACC3, SPATA6, LRIG1, SERPINH1, NRARP, CEP152, ZNF703, FOXO3, HDC, DBF4B, RCC1, GPR137B, CUBN, FANCG, NCSTN, RTTN, PLOD1, ERAP2, RASEF, GXYLT1, TERF1, PAPOLA, NELFE, MBNL3, RNF144A, PALS1, GTSE1, HTRA1, SPECC1, LPCAT3, ADPRH, KAT6A, MSRB3, BOC, TMBIM1, CYSTM1, BMP4, MOB1A, IRF2, ITGA5, NUDT1, CDCA8, TMEM138, SNCAIP, CREB3L2, MICB, AURKB, SUCLG2, SPC24, RDM1, NUP107, RNASEH2B, FHAD1, SBNO2, TWNK, SHROOM4, USP2, USP54, AQP4, RAB34, MFNG, CD164, SETD9, NAALADL2, E2F1, BAZ1A, CENPN, PLK4, PELI2, TMEM109, DGLUCY, KIF18B, MOCS2, CTF1, EED, KDM3A, CRTAC1, DNMT1, PIF1, MED21, ATP10B, RFC3, GEN1, CCDC171, ZNF664, NPAS3, PON3, TTC21A, TMEM123, TRERF1, SFRP1, PIEZO1, SIGMAR1, HAUS6, RAB32, EZR, GEMIN4, CRAMP1, PIMREG, MID1, ATAD5, CDC25A, HMGN3, MIX23, FZD8, CCDC15, ALDH7A1, FADS1, ZIC2, CWF19L2, DECR1, WASF2, ALMS1, SPPL2A, ZBTB39, NQO1, BUB3, CRISPLD1, BBIP1, FANCA, RELA, SLX4IP, RPE65, L3HYPDH, MYB, RNPEP, SLC4A2, DDIT4, GAB1, TET1, E2F2, E2F6, BTBD7, ESPL1, RAD51, FZD5, KCTD20, SERPING1, DIO2, HSPD1, ACP6, DYNLT2, RB1, PHIP, CCDC24, SLC9A4, CECR2, PHGDH, GFAP, UGGT2, MMP15, MNT, DDO, RHBDD1, BCKDHB, NKX1-2, CKB, FAM89A, SEPTIN8, CD84, PLA2G3, ATP9B, ADAMTS19, ZNF22, HHAT, SLC16A12, USP44, CSRP1, CA12, PAMR1, BARD1, DPY19L4, ANKS1A, PREX2, GBGT1, EAF1, STIL, ANP32E, RIPOR3, C5, STX4, TESPA1, SLC25A13, OBSL1, CPNE3, POGLUT3, DNPH1, KLHL5, SIPA1L1, WNK1, SMAD9, CSF1, EPHX2, RO60, GRAMD1C, DMD, GPR107, ACO1, MYH9, DCK, SRPX, ZFHX3, CALR, CHRAC1, EOMES, RHPN1, PHC2, PAK4, SKIDA1, XRCC3, ELN, PTN, FUCA2, RAD21, COL4A6, CDCA3, TSPAN12, C1QA, SPATA1, PROM1, KATNA1, POLR3H, GAS2, ING5, CCDC8, IMMP1L, TMEM98, ANKRD42, ELF1, GPX8, PPP1R13L, AMMECR1, SUSD1, ITGB8, NFATC4, RAD18, PTGFRN, BRIP1, CXXC5, MCCC2, MXD3, COL11A1, SKA1, SLC9A9, TMEM256, PLD1, COBL, SEPTIN10, RANBP1, SIX4, ANKUB1, TGIF1, GLYCTK, GLCCI1, TEAD4, GDPD2, PPARA, FANCI, TSPAN15, TRIP13, MT3, COL5A2, COQ5, IFT27, PLAGL1, ERAP1, AMOTL1, CENPA, CRTAP, TTLL12, BAG3, SLC25A20, DRC11, SLC43A3, TPPP2, ZIC3, AP3B1, INVS, TMT1A, HAUS8, NSUN6, GJA1, SMC2, MEX3D, IQGAP2, ZNF3, THAP9, MTMR12, SDC1, VIM, PEX7, MCM10, LRRC9, GRIN2C, RAB7B, ELF4, TLK1, HERC4, ASRGL1, CUTC, CHPT1, TMEM243, RNF7, HELLS, GLI3, PTK7, AFG2A, SPAG5, DIPK1C, CEP43, PPIC, POC1B, NAGA, MRPL23, NNT, XRCC5, IGFBP2, SLC1A2, GCC1, CMTM1, ASAH1, PHKA1, MVK, ACSS1, PPP1R15B, PPID, SLC25A21, CIB1, LCA5L, HES1, MAP3K20, MCM4, SLC14A1, CTNND1, CCDC180, MSI2, MMP14, LRRC58, HPCAL1, CCDC77, PDLIM1, NACC2, PABPC4L, PDLIM5, NTN1, CYBA, FUZ, MIS18A, FBXL14, FBXO32, DOCK6, SFRP2, NPEPL1, RTP1, DRC8, DYNC2I2, ACADL, LSM4, BMPR1A, TJP1, RANBP3L, CSPG4, TWSG1, PALB2, DHX38, FOXJ1, MINDY1, CIBAR2, AGO1, RNF26, SDC4, GINS4, MFAP4, KMT5A, KIF11, EVC, CDK6, CCHCR1, PYGL, ZNF34, TMEM132C, PDGFRB, SMARCA5, IRF8, RBL1, DYNC2H1, CAPG, DNAAF6, PRKD2, SAAL1, MAP3K14, LGALS3, TIPE1, PDYN, P4HA1, FGFBP3, FKBP10, CUTA, GPM6B, TTPA, FBXL12, LITAF, ATM, C1RL, ANXA2, IL1B, KIF20A, SPPL2B, RFC5, ST7, CUL7, TIMP3, RBM23, TUBD1, CCNF, ZC3H18, ZWINT, F3, GPSM2, MAPK4, CTNNA1, PTCH1, PAXIP1, LRTM3, PPDPF, OTX1, TTC23, IGSF10, LUZP2, PGF, KATNAL2, HOPX, EZH2, ASPH, PRR11, CEP290, CAST, ANTXR1, PLVAP, CRTC3, MCM8, NHERF1, APOOL, GCNT2, KNTC1, ADIPOR2, PRAG1, NPC2, ZNF474, STK24, GINS1, PRDM5, ETV5, PEA15, PRDM11, MMD2, ARFRP1, WIPI1, CEP135, CDC14A, SCUBE2, ATP11B, PCGF5, SPAG6, ARHGEF39, UNC93B1, TTYH2, RHOQ, HJURP, LYN, APCDD1, TYMS, HEPACAM, DZIP1, COL18A1, P2RY12, BNIP3, CDON, EYA2, CTSZ, KIF21A, FAM117A, RFC1, MMP9, ECHDC1, HOOK3, CEP63, DHX40, SARDH, KDELR3, PPP1R36, DRC7, HSPE1, CHAF1A, P3H2, DNAI4, SUMF2, RNASEH1, FANCD2, SPOPL, CSF1R, MTHFD1, NCMAP, GNA12, SP1, PXMP2, ZBTB20, IFIH1, CGRRF1, PER3, RXRA, GAA, HMBS, CILP, SYPL1, ZFP36L2, DENND2A, MFSD8, RBP1, KCNJ10, SON, FBXO34, S100A11, MCM2, SMC4, DCP1B, SCPEP1, SMOX, RBM38, CIP2A, PALLD, SLC2A8, POFUT3, CDC73, CCNO, TLCD3A, HBP1, ARL6IP6, CASP7, INSM1, TMEM164, DNM2, TTLL8, HEG1, BCDIN3D, RMI2, BMP7, CD9, ISLR, BACE2, PARP12, INCENP, SALL2, LRCH3, PNP, TDRP, TBC1D4, ERFE, APOM, ZC3H12C, NRBP2, MEST, HDLBP, SRGAP3, PCLAF, NECTIN2, TP53I13, CYP1A1, OASL, GUCD1, CHD2, RTKN, RGS18, ARX, TCF19, POU2AF3, DNAJC1, ADGRG5, CDC34, ALPL, NCAPG, MICU2, SCN5A, NEIL3, PISD, FAM111A, MSL2, HTRA3, MAK, NID1, PLOD2, POLG, ZXDC, CKS1B, CHEK2, IQGAP3, CTSA, AP4E1, CD180, RIN2, ILK, DNTTIP1, B3GALNT2, VPS54, CCNJL, ATG7, ASAP2, CEP55, CLYBL, RBPJ, TBXAS1, GPT2, HIPK2, TMEM223, TMEM187, GMPR, CHD1L, PEPD, LILRA6, USP40, USP25, PSPH, SDC2, POLE3, FAAP24, AMMECR1L, ZBED3, CDT1, BCAP29, REST, TCF12, ATP10A, COXFA4, MARCKS, DCTD, NUAK2, CTBP2, PPM1D, XYLT1, CRYZ, DUSP16, REEP3, SPI1, SPICE1, SNX2, LFNG, FSTL5, MTHFS, MTTP, MCM5, ALCAM, MKLN1, MAVS, ZNF438, TMEM107, GKAP1, SHMT1, PNRC1, TAGLN2, CENPT, ARHGEF40, SASS6, SPATA18, MEN1, CCDC34, PLCE1, COMT, FPGT, ABHD3, ADI1, XRCC2, STON2, CNTFR, RADIL, RAD51B, RBKS, ZYX, ILDR2, GPRC5C, PLAT, PNKD, RLBP1, ZEB1, RBCK1, AHNAK, EMX2, PSAT1, FLNA, FRRS1, EFHD2, DOCK1, CYTL1, CEP250, SS18, NOS1AP, WDR72, EVC2, TMEM267, DMRTA1, LRP5, ROCK1, CENPL, COPZ2, MYH11, TMEM106B, WNT5A, NCAPD3, IFT81, FAM149B1, DOCK5, HES6, GCDH, BBS4, ALDH16A1, SAA4, PABIR2, DACH1, KIF2C, MKRN2, MASTL, C5orf15, BUD23, GULP1, PRTFDC1, SLC7A6OS, NTAQ1, H2AX, HAUS4, FANCB, BCKDHA, CCDC102A, ACAD11, UFL1, CCNB2, RFC4, DIS3L, GRAMD2B, FADD, PLOD3, DDAH1, HERPUD2, DNAI2, CFAP43, GSTP1, ADORA3, NHERF4, C1QL4, PUS7, SPART, COL5A3, CDC20B, APPL2, DARS1, NT5E, TTC12, CC2D2A, KCNK5, DERA, SPAG17, ANO5, KNL1, CDK4, RASSF8, AMFR, GLT8D1, MOXD1, RUMY1, DEPDC1, DLL1, MRC2, STAG2, GPX3, BICC1, RNF13, MPLKIP, MAPKAPK3, ETAA1, PLAG1, SOX6, TOR1AIP1, MOB3B, DUS1L, TK1, NDRG2, CETN3, CCDC158, RASSF9, TMPO, CHDH, NSRP1, HMG20B, LSM14A, LRP4, CPT2, FAM234A, H1-10, MRPL48, BUD13, SEMA5B, EGLN3, ANKRD60, NAAA, ARAF, GINS2, KRCC1, ARL14EP, PPWD1, SNRNP40, KAT2B, TREML1, BCAN, GADD45G, ANGPT4, BAZ2A, ACADM, EMP2, FKBP4, IFT140, AJUBA, DRC10, SNRNP35, NUP35, MCMBP, FAM181A, NUP43, NAPEPLD, CRB2, SAE1, ZBTB7B, LOC102724560, RASSF10, FAM53B, IRAK1, SREK1, PAX6, SLC35E3, RYK, CCDC9B, DMAC2, SALL1, ST6GALNAC5, CHST3, NFIC, IKBIP, RALGAPA2, GJA9, RHOBTB3, UBAP1, FKBP9, IDE, RAD51C, PASK, THOP1, IFIT3, UACA, WFIKKN2, NFATC2IP, NEDD1, MSI1, TTYH1, GATAD2A, AP1S2, S100A13, TMEM63A, DGCR2, MRE11, DTWD1, CERS2, CCDC134, RUVBL2, TPP1, ANKFN1, GPC3, EPB41L2, POU3F4, MANBA, TNFRSF14, MCM3, ARSJ, TRAF5, PXN, OTUD7B, MIB1, ITGB4, SRCAP, FGF1, HACE1, ADGRA3, ZNF704, CYP27A1, TSPAN11, ELAVL1, CDK2, CALU, FAM221B, USP8, GHDC, NFKB1, SSR1, MDC1, TP53, MYO1H, SRSF4, CNTLN, RHOG, CREB5, CLHC1, CRELD2, DNAH11, H2BC12, MBD6, SMAD4, LINGO4, HMGA2, CDC45, FGFR1, DENND6A, CHD6, HEPH, PRKRIP1, FUBP3, POLA1, TMTC2, EEIG1, JAG1, CDC14B, FGFR3, ZBTB46, SLC25A37, KIFC1, TTYH3, CEP128, RNASET2, GABPA, CBFB, SHROOM3, UBE2T, NAA38, BST2, ANAPC16, TAF1B, AADAT, EIF2AK2, SELENBP1, CDC25C, SERP1, TIMELESS, SOX9, MGME1, TMEM134, MAOB, ZNF385A, MEGF10, KIF27, ANTKMT, ZNF70, HAT1, ZFAND3, NKX3-1, PLS3, NIPSNAP2, SREK1IP1, ALOX5, NMI, FEZF1, EIF2D, FAM120A, PLA2R1, PARP2, TCF7L1, SNX8, TBL1X, P2RX4, BORCS7, ZCCHC3, AMPD3, TNFRSF11B, LRRN1, FAM181B, ESCO2, GSTT1, EHHADH, FKBP11, CCNA1, KIF24, KANK2, USB1, ORC6, SLC12A7, MID1IP1, DDIT4L, CPA4, RCN1, SALL4, PLK1, ZCCHC24, SELENON, FKBP14, LRRC51, DDR1, FLNC, GLDC, FRMD8, LRRC56, S1PR1, ERF, ROR1, HDGF, HSPA14, AQP1, EMP3, PAAF1, ADHFE1, SYNE2, FIS1, CA14, CFAP54, DEPDC1B, PPFIBP2, MPDZ, PMFBP1, ATP7B, ZC3HAV1, TNFRSF19, GAMT, SRA1, SGO1, SIRPA, ITGB3BP, MCC, RDH10, VWA3B, ENTREP1, INTU, REXO5, SPRED2, GJC1, GTF3C5, TEAD2, LRRIQ1, DLL3, MYO1B, PCNX4, LRRC18, CLN6, SEC23B, LLGL1, TRIP10, HGF, TNRC18, SNX17, PIP4K2A, BORA, DNMBP, IPO8, LRRC17, MAP3K19, B3GLCT, PTGR3, MELK, TRIM47, CCAR1, ASAP1, STK33, DIRAS3, APBB1IP, MEIS2, TNFAIP8, SOX2, TMEM220, SLC39A13, PLCB3, NHLRC2, ARAP1, OTX2, PTPDC1, CDCA7, SYTL4, TTK, RHOA, TFE3, SLC7A2, DCLRE1A, QSOX2, ALKBH2, KIF14, SF1, ALG12, PARD3B, NEK7, EPHB4, RNFT1, NFATC2, FBXW5, PPP2R1B, ACTN1, SPESP1, KCNAB3, ITGAV, E2F5, PARPBP, SNX3, STXBP4, ANGPTL2, CMTM5, APOH, LBR, PIGN, ZFHX4, KANK1, S100A7, KIF23, CKAP4, ZWILCH, PKMYT1, MLF1, TMEM170A, TSC22D4, TRIM41, NES, GAS1, IFT43

Column: 42003_2026_10802_MOESM6_ESM.xlsx-Sheet1-Unnamed_1
Genes (1398): RDM1, MANEA, RACGAP1, CDC14B, RAB13, MMD2, TAF1B, NUP107, GINS2, PLEKHO2, PRDM16, SLC7A2, ZBTB20, SEPTIN2, UBAP1, TMEM94, INAVA, ONECUT1, EFS, ZNF536, ARID2, RCN1, LHX8, WDHD1, CCDC158, HAUS8, FGFR1, NOS1AP, ZNF764, VIM, RBM23, PALLD, RALGAPA2, CRKL, RIN2, RALY, KMT5C, LGALS3, RP2, POLA1, NES, SDC1, MOB3B, TTLL8, BMP2K, HNRNPM, SPOCD1, SYTL4, ATAD2, AAAS, FOXP4, FAM117A, CASQ1, MAP3K1, ASAH1, PTPDC1, TTF2, E2F7, ESCO2, PKN2, RND3, MYH11, MEIS1, RPA1, PAMR1, CDCA7, SS18, SDC2, MXD3, TMEM256, PTBP1, MFAP4, PPP1R36, RCOR2, PCNX4, TMEM216, RAB7B, GPRC5B, ZFP36L1, MBNL1, CHAF1A, USP40, OTOG, DDIT4L, FZD8, MYH14, GCNT2, TM4SF1, RIF1, PRKD2, ACO1, PHF8, METAP1D, STIL, DEPDC1, SETD9, TLR4, XRCC3, ZFAND3, ANKFN1, SRSF4, MCM10, MYT1, TGFA, EFNB1, MID1, TSPAN15, PTPN14, KIAA1328, NFATC2, NUP35, ECI2, CBX1, CENPI, REEP3, FZD5, MSL2, CENPH, TNS1, ID1, HJURP, MRE11, BANP, SNX8, ABCD2, DIRAS3, AAMDC, PHYH, SP1, PPM1D, PIH1D1, ADGRG1, VAMP3, POLQ, CIB1, LMNB1, CDCA8, PALB2, POLG, MIS18BP1, AK2, KIF24, ABHD4, HES1, EVC, PIMREG, MPDZ, GAS1, PAIP2, STK32C, LDLRAP1, SAMD9, SDC4, EZR, CELSR1, SGO1, HDHD5, PLOD3, PEX12, HSD17B13, DLX1, KCNAB3, MYBL1, ERICH2, GFAP, CATSPERD, BOC, CHD7, PARL, ERVFRD-1, FZD3, TNFRSF11B, USP1, SEMA5B, VPS54, PPP1R35, SCUBE2, ZNF608, DEPDC1B, FANCE, CTSC, HSD17B10, RBM38, SLC15A2, DRC10, CP, KIF27, PSAT1, MMRN1, PRAG1, INPPL1, RAB8B, TNC, MSS51, EDNRB, HEY2, GDPD2, CXCR4, RANBP1, BMPR1A, GTSE1, SLC35E3, FSTL5, CSRP1, ZNF518A, FRMD5, DCBLD2, PROM1, EMP2, COL5A1, UBE2S, ASAP2, TFAP2C, CTF1, MTHFS, MSN, IGF2BP1, AMPD3, LZTS2, STK3, CDKN3, GPR137B, C1QA, TOMM40, CA12, RCC2, XRCC2, KAT2B, PRIM2, MYO1B, ZNF664, PIF1, PNRC1, NSMCE1, SMC4, DMRTA1, HMBOX1, SNX18, LFNG, RXRG, IGDCC3, MIS18A, NMI, CDT1, CTSZ, CDCA3, MBOAT1, IL1B, ZWILCH, PPP1R15B, TRIM56, CBFB, FERMT2, B4GALT1, PROX1, E2F2, TP53, GPR37L1, TIPE1, INO80C, GRAMD2B, HAUS4, HTRA1, TMEM51, CCNJ, MCMBP, CCDC8, VSTM4, ZXDC, PMM2, NSUN6, TBL1X, P2RX4, NR2E1, SP110, BNIP3L, LAPTM4A, STK33, EGFR, PIEZO1, SLC13A5, PCLAF, HLTF, SH3RF1, PRIM1, FAM89A, ZBTB7B, PGF, PLCE1, UNK, TNFAIP8, TRIM35, PHGDH, PRKRIP1, PDGFRL, SARDH, FANCC, SASS6, PTPRC, XKR5, NOTCH4, TROAP, TACC1, SKAP2, GLCCI1, TLR7, HGF, BTBD7, LRP4, SAAL1, MED21, NUDT12, DIPK1C, NUP160, ABCA1, ARAF, CENPF, PRDM5, PLK4, TPP1, B3GALNT2, DBI, FANCM, SEC23B, ZNF143, ITGA6, FREM2, KHNYN, RO60, ZBTB39, TIMELESS, PHIP, ZNF704, LRRC58, IFT56, ARSB, DLX2, DLL4, CDK6, SP2, HEPH, HES6, ZGRF1, CTBP2, CCDC77, MINDY1, GINS1, KIF2C, RAD51C, KIF23, IPO8, RGS10, MEX3D, EPB41L4A, UHRF1, BMF, EVC2, ZNF438, ELAC1, FBXL7, RUMY1, BRIP1, MCM4, PPP1R17, AHNAK, PSRC1, ZNF154, UBE2I, CCDC134, GINS4, PTCH1, BTG2, POGLUT3, PCK2, SWT1, HSPB1, RAD51, SEMA3B, CNTLN, ITPRIP, CDK1, TOM1L1, XPNPEP3, CCND1, NEIL3, PLCD4, MARCKS, SPC25, QSOX2, HES5, NINL, FAM111A, ATL3, SIX5, SLCO1C1, AGO1, MBNL2, BEND7, ZNF568, ARHGAP42, KLHL13, SWI5, ADGRG5, PTX3, INSM1, TCF7L1, GLB1, TAF1, SLC12A7, SKIDA1, MEST, TRAF3IP2, SMAD9, PHKA1, MACROH2A1, LIN9, ZNF24, ENTPD3, SCPEP1, ATAD5, EML3, ERI1, NXT2, PALS1, ZIC3, SLC25A13, HNRNPAB, HADHA, TRERF1, TSPAN33, NOTCH2, MPLKIP, RBBP8, NELFE, CCDC50, PAG1, FPGT, UQCC3, NRK, ARL4D, RPRD1B, CHEK2, WIPF1, GSTT1, TREML1, GLI1, NUP98, TOP2A, CHRDL1, KCNK5, ALDH1L1, PFN2, LITAF, ID4, CCDC34, SERP1, DBF4, CENPV, DHX40, SPC24, TIAM1, RNF180, OAF, NUDT1, SPARC, PMCH, BUB1, ESRRG, ZEB1, KIF18A, UHRF2, PTPN13, PAXIP1, TSPO, CHTOP, MTERF1, RGS18, BCL2L12, FOXN3, CENPE, IRF2, MKRN2, COQ5, GPSM2, GAS2L3, AMOT, GEMIN4, GRIN2C, SCRG1, F2R, JAM3, SLC1A3, KANK2, PNP, RECQL4, POFUT3, REXO5, HUNK, PLPP3, NRARP, GNA15, WDR76, CTC1, ITSN1, EXOSC9, TEX9, APPL2, DCTD, KNL1, COX7A1, SPECC1, SALL1, GAB1, BCDIN3D, CDC73, CEP152, CGAS, NT5DC2, CMTM1, ANAPC16, FLNC, SEPTIN10, NDC80, HES4, FKBP5, MCM6, MIMS2, IRAK1, IQGAP2, MICB, SAP30, ZIC2, HIBADH, ATM, LRRC18, HDGF, CHPT1, ATPSCKMT, ASCL1, HNRNPF, RNASEH2B, ABHD15, NFIC, SLC39A13, WDR62, IFITM2, CHD6, ZNF474, KIF20A, CPA4, CENPN, GSX1, LRR1, SNRNP40, FBXO32, TMT1A, HAUS5, CDK4, SLC9A4, NQO1, SNX1, RPL11, MASTL, TTYH1, IL11RA, ANO5, NCAPG2, ZNF503, UGDH, CCNA1, HIRIP3, FGFR2, GEN1, MRPL48, SOX8, MTM1, PARD3, SPAG5, ZSCAN30, SPATA1, STAT5B, USP54, MID1IP1, TCEAL9, NCAPD3, ECHDC1, SKP2, ALPL, TMX1, KIAA1958, GHDC, PLEKHH1, CRYZ, LRIG3, CAPG, CENPM, ATP10A, FIS1, COXFA4, ESRP2, P2RX1, DERA, MYB, KIF18B, CTNND1, GXYLT2, KIAA1614, PARD3B, FAM181B, TWSG1, PON3, PTN, MSI1, CHEK1, KIF11, EFHD2, PRR11, SFRP2, C5, PDZRN4, MAP3K7CL, TGIF1, COL4A6, PEA15, TANK, LLGL1, ARHGAP19, CHD1L, TLN1, ATP10B, CWF19L2, ARAP1, TUBGCP5, SNRPB, MEIS2, ANGPTL2, SEMA5A, FUS, BCKDHA, CIP2A, MAML2, ASRGL1, ZNF280C, CGRRF1, MMS22L, RASSF4, KAT6A, GABPA, PAK4, HPCAL1, RMI1, TET1, TRIM5, THSD4, ELF1, CHD1, DCP1B, TFEB, RBL1, HIPK2, TIMD4, HBQ1, EMX2, IKBIP, SMAD4, POLD2, BORA, IQGAP3, TMEM267, PTGR3, DMRTA2, KIF21A, CEP63, FANCB, SCN5A, CUTC, RFC3, RAD21, KIF20B, RXRA, EMP3, ZNF687, RLBP1, SRXN1, STK38L, MCM5, RPAIN, SLC18A2, MOXD1, SUCLG2, SALL4, TMEM98, SMO, USP28, ARX, CNOT1, HCK, COL9A1, MLF1, ABHD3, TFAM, RCN2, TMEM123, POLE3, EBF1, CIBAR2, CRAMP1, E2F8, ELAVL1, PCGF5, AKNA, INVS, DCLRE1A, TPPP2, PARPBP, GRN, CD164, NEMP1, ING5, ARFIP1, TMTC2, NEK7, RDH10, DECR1, MEN1, CCHCR1, SOX6, C1QB, TMEM220, PLEKHA7, CLDND1, HSPG2, EMP1, SOX9, PDPN, CBX5, RDX, GLUL, PRDM13, TCF12, SAMD4A, HOPX, RMI2, CEP128, S100A13, DENND1B, TEAD1, MCM3, PLAAT3, SHROOM4, TMEM243, CENPS, P2RY1, MRPL23, TP53I13, CYTL1, NHLH1, DDO, MAGI1, FGFR3, CCDC88C, ARHGAP17, SKA1, RASEF, APLF, EHHADH, TEAD3, P2RY12, POLE, SELENBP1, BHLHE23, GABRD, MSI2, TNFRSF14, CUTA, NCKAP1L, AASS, PAPOLA, CCDC167, NEDD1, TEAD2, MEGF10, SLK, MBNL3, ZHX2, GLI3, DAP, CENPA, SERPINH1, NRBP2, JAG1, BCAN, NT5E, ITGB5, PIM1, EAF2, ZFP36L2, FAAP24, NPEPL1, CYYR1, LAPTM4B, FZD2, FGFR1OP2, METTL3, SMC2, CD2BP2, CLDN5, CHST3, MDFIC, CLIC4, CKAP2L, PDGFRB, SMARCA5, NPAT, DUSP16, TSEN15, QKI, PKN3, RAD54B, SP9, CCDC15, CTSH, DSN1, CDC45, PDK4, DMRT3, LRP5, ADAMTS4, CARHSP1, SHCBP1, PLEKHG3, SELL, RBMX2, MC4R, BARD1, PKNOX1, TMEM209, SAMSN1, TMEM63A, GSTZ1, CTNNBL1, PYGL, DBF4B, LRTM3, MTBP, NANP, DTWD1, STK17A, DIAPH3, ASF1B, CDC42EP1, PRTFDC1, ANP32B, PER3, TACC3, RHBDD1, ADORA3, AADAT, ZBED3, RFC5, SIX3, SLC4A4, LRRN1, ATP7B, KNTC1, PPWD1, NXN, MGMT, PEF1, TRIP10, RASSF8, MED12L, TMEM176B, CSF1, CCND2, SON, CD99, DDX3X, TYMS, NSL1, BTBD17, CPNE1, AMOTL1, PLEKHG1, GINM1, NFE2L2, TAGLN2, DHDDS, AURKA, HBP1, SFR1, CRLF3, NCSTN, CD44, FUNDC1, NFATC4, ITPR2, BBX, NAPEPLD, MFSD8, TTC12, POLA2, DNMT3A, SGO2, NTN1, HYKK, TBCCD1, APOOL, CCDC9B, EPB41L5, DOCK5, CTNNA1, DIO2, ZC3HAV1, ARID5A, RBM15, SAP30L, ACTN4, FAXDC2, PHF19, DCK, KCTD20, RUNX1, MYO10, CDC25C, OGN, MGME1, FYCO1, AURKB, PRKD3, CILP, NRXN3, HEATR5A, ENO3, DGLUCY, BBS2, POU3F4, TTC23, PBX3, DTL, DCT, CORO2B, BBS4, ZFHX4, MT3, MKLN1, CCNJL, RNF7, ALDH7A1, PPARA, TMEM170A, UBE2T, FAM53B, ARL6IP6, MPPE1, IL6R, CCNB2, CSF1R, EOMES, SLC25A18, WASF2, ERAP1, MBD6, DDAH1, CRTC3, CNIH4, S100A11, PPFIBP2, R3HCC1L, TLCD3A, MOB1A, AFG2A, ST7, NIPBL, BLM, INCENP, DLX6, BLNK, SMAD5, IRF8, ARHGAP11A, HEG1, IDH2, KRCC1, ARHGEF40, TTK, ZIC5, KIF15, TMPRSS5, ZNF34, PAAF1, DOCK1, GOLIM4, KCNJ10, FBXL14, CCDC18, LTBP3, ZNF70, RFC4, STON2, SPART, TOR1AIP1, CSAD, ASF1A, KPNB1, CENPT, CMTM5, MERTK, HADHB, TUBGCP3, MELK, EED, BTG3, P4HA1, SFRP1, OTUD7B, POU2AF3, RTTN, E2F6, RHOG, OSMR, LPAR4, ALMS1, TMBIM1, DLX5, NUP205, STXBP4, WIPI1, FANCG, CD9, VPS4B, STAG2, INHBB, NCAPG, ESPL1, S100A6, SREK1, SOX2, BUD13, SVIP, VEGFC, TRAPPC10, PABIR2, NUP37, ARSG, DAZAP2, CTNNAL1, GADD45G, PLAT, RALBP1, MANSC1, OTX2, FAM76A, ITGB3BP, PHC2, EIF4EBP2, DLL1, BAZ1A, SZRD1, ISL1, C1GALT1C1, BTG1, INTU, ALG12, KIF14, TLE1, CPT1A, KCTD9, MMP14, HCFC1, RAD18, LRGUK, RB1, POFUT1, FUBP3, PKD2, MYO6, RAB8A, IFIT3, CALD1, CDKN2C, AIF1, CHTF18, HAT1, PLS3, SRA1, ZNF618, CNTRL, FOXJ1, CCDC102A, ITGB8, TMPO, AP1S2, MAP3K20, GSTM3, PMP22, ZNF3, CCN1, RBP1, PAX6, RAD54L, EPHB4, CKS1B, NEK2, TUBD1, LIX1, CENPW, PCBD1, JSRP1, NHLRC2, RBPJ, NNT, DUSP10, SF3B3, CECR2, RFX4, SLC14A1, SP8, STAT5A, GPX8, APCDD1, ALDH16A1, CREB5, LYN, FANCA, TJAP1, FANCD2, TK1, APBB1IP, TNFRSF19, FAM149B1, FLNA, MRC2, TRIM47, LSM3, TARDBP, ASCC1, CCNF, RNFT1, XAF1, E2F1, CEP55, SMOC1, STK24, KATNAL2, STAG1, EDAR, RFC1, IFT81, EYA2, PARP9, DRC8, MCM8, MCC, GJA1, KDM3A, TMPPE, ITGB1, IFIH1, SLC39A1, FOXO3, APH1B, SLC4A2, FAM120A, FRMD8, TCF7L2, SNRNP35, RAD51B, CXCL12, SLC2A1, CREB3L2, THAP9, SP3, AP3B1, LRRC51, VAX1, LSM14A, RHPN1, MYO3A, H2BC9, H2AZ2, ORC6, USP8, CA14, ELN, MMP2, NHERF1, IRF1, PRKAB1, LBR, RHOQ, ZNG1A, GSTM1, SLC25A21, YAP1, ACSS1, ALDH4A1, ECT2, CD74, CEP72, FOXN4, CX3CR1, LGR4, TSPAN12, NUP43, TESPA1, SHMT1, ZFP82, CD180, JADE3, POC1B, SLC8B1, QSOX1, TOR1AIP2, MREG, HK2, CDCA7L, NINJ1, ASB1, KIF19, CDC14A, NDRG2, STC1, GLDC, MAVS, TJP2, LIG3, DLL3, NOTCH3, ARHGEF39, CD82, NEUROD4, GLI2, IFT43, RHOBTB3, NPC2, CETN3, KATNA1, THUMPD2, PNRC2, GSTM2, TMEM134, CCNE2, ZNF395, CBX2, PARVA, SPOPL, RND2, RAB32, CEP78, EZH2, MEPCE, IFT27, MCM7, PHF21B, ANP32E, CASP7, PBK, FIGN, METTL25, SOX21, TRIP13, RFTN2, CENPL, AJUBA, CEP70, CRB1, SNX17, CCDC180, GJC1, KCNA5, LAMA1, SLC25A20, PLAG1, GKAP1, PDGFD, SPPL2A, BUB1B, CCDC171, ST18, ANXA5, SFI1, SOX1, PENK, DMAC2, NEK9, TBC1D4, H1-0, COG2, CHST14, MYO9B, GAMT, MBD4, PMFBP1, C1QL2, ACSF2, TP53RK, HSDL2, SNX5, HEXB, SAPCD2, BIRC2, CD84, MYBL2, SPATA13, ZNF22, TPM4, HUS1, CHRAC1, ANTXR1, INTS2, SAMD11, PREX2, GPX3, PRDX4, ACTN1, MFNG, SPI1, ADARB2, RCC1, GCDH, RGS3, POU3F3, ZFHX3, CDC42EP4, SAE1, CRTAC1, VCAM1, RHOJ, ATP1A2, BUB3, RTKN2, F3, TAB2, TAFA3, MYH9, SLC52A2, SUMF2, WNT5A, SREBF1, AMMECR1, ATP11B, PLK1, TSC22D4, SEPHS1, DNAJC1, ZSCAN29, TAMALIN, TTYH2, CYP39A1, BAZ1B, ATF1, ZNF219, PLSCR4, SPATA6, GPT2, BRCA1, S1PR1, CCSER1, PLCB3, SLC43A3, WWTR1, CRB2, ARHGEF26, ZNF521, TPH1, FKBP10, CDC25A, MXRA8, FOXO1, MTHFD1, TEKT1, SHROOM3, HEPACAM, SEPTIN9, CTSA, ZC3H12C, TCF19, CDK2, ASAP1, ORAI3, HMG20B, HAVCR2, TMEM138, BRCA2, DACH1, LCAT, CCAR1, H2AX, TIMP1, COL27A1, TMEM187, SYDE1, RAC2, UBXN4, DDR1, SLC9A9, ANKRD13A
